Paper: PMC9013802
Gene lists read by software from the paper's tables and supplementary files (Rummagene). Names were converted to human gene symbols, whatever the organism studied; row order is not kept.

Column: fcell-10-835205.nxml--Effects_to_proliferation_and_differentiation
Caption: ESCs between proliferation and differentiation is regulated by multiple pathways that orchestrate gene expression (**Table 1**)  RNA methylation regulators and their functions in different types of stem cellsMETTL3METTL5METTL14ALKBH5YTHDF3YTHDF1YTHDC1HNRNPA2/B1PRMT1Zc3h13Zfp217YTHDF2/3YTHDF2SMAD2/3MATR3FTOIGF2BP1FMRP
Genes (13): ALKBH5 FMR1 FTO IGF2BP1 MATR3 METTL14 METTL3 METTL5 PRMT1 YTHDC1 YTHDF1 YTHDF2 YTHDF3
